Paper: PMC3664578 (part 1 of 11)
Gene lists read by software from the paper's tables and supplementary files (Rummagene). Names were converted to human gene symbols, whatever the organism studied; row order is not kept.

Column: pone.0064868.s006.docx-0-Gene
Caption: Individual RT-qPCR assays for cellular transcripts (see **Table S1**)  Validation of RT-qPCR assays on 40 genes from the set of 255 genes identified in microarrays as significantly altered between EBV blasts and CD40L/IL-4 blasts. (DOCX)  Click here for additional data file
Genes (40): ADA2, CABLES1, CARD6, CCL25, CD300A, CHI3L2, DUSP6, ELOVL6, FCGR2B, GPR155, HMCES, IFI44, IFI6, IFIT1, IFIT3, IFITM1, IL12RB2, LGALS3BP, LGMN, LY6E, MAP2K6, MX1, MX2, NETO2, NR4A3, OAS2, OAS3, OASL, PIK3R3, PLAC8, PLSCR1, PRDM1, PTP4A3, RNASE6, RSAD2, SLC44A1, SPINT2, STK3, TRIM25, USP18

Column: pone.0064868.s007.docx-0-ANXA2; pone.0064868.s007.docx-0-ANXA2_1
Caption: or LMP2A. We identified a total of 92 signature genes fulfilling these HRS/EBV/IL-4 criteria (**Table S2**)  List of 92 signature genes expressed more highly in HRS cells than in normal centrocytes, and up-regulated by EBV infection of GC B cells, and also down-regulated by IL-4 in T cells. (DOCX)  Click here for additional data file
Genes (58): ADGRE1, APOL3, ATF3, BBIP1, BCL2L14, BHLHE40, BLVRA, CCL4, CCND2, CCR7, CD274, CDKN1A, CFLAR, CYFIP1, DDIT4, DTX3L, DUSP4, ETV6, FBXO6, FLOT1, GIMAP6, GLUL, GNA15, GNPDA1, HAVCR2, HDGFL3, IFI30, IFI35, IFIT3, IFITM2, IL1R2, IL6R, IRF2BP2, KDSR, LACTB, LAMP3, LGALS3, LITAF, MAFF, MT1X, MYC, OASL, OXNAD1, PERP, PLGRKT, PSME2, RBCK1, RORA, SLAMF1, SNX9, SPATS2L, SRGN, STAT3, TNFRSF1A, TNFSF13B, TRAF1, WARS1, ZNRF1

Column: pone.0064868.s007.docx-0-ANXA2_2; pone.0064868.s007.docx-0-ANXA2_3
Genes (58): ADGRE1, APOL3, ATF3, BBIP1, BCL2L14, BHLHE40, BLVRA, CCL4, CCND2, CCR7, CD274, CDKN1A, CFLAR, CYFIP1, DDIT4, DTX3L, DUSP4, ETV6, FBXO6, FLOT1, GIMAP6, GLUL, GNA15, GNPDA1, HAVCR2, HDGFL3, IFI30, IFI6, IFITM1, IFITM3, IL2RB, IPCEF1, ISG15, KSR1, LAG3, LAP3, LGMN, LUZP1, MB21D2, MSRB2, MVP, NOL3, OPTN, PAM, PLGRKT, PPIF, RAB13, RHEBL1, SAMHD1, SLAMF7, SOCS2, SQOR, STAT1, TAP1, TNFRSF1B, TNIK, UBE2L6, ZBTB32

Column: pone.0064868.s002.xlsx-Fig1-Table1-Genes_down-regulated_by_EBV_d7_v_resting_B_cells_p_0_01_FC_1_5_n_679
Caption: expression were identified by paired LIMMA (p<0.01; FC>1.5) and complete gene-lists are available in **Data-File S2**  Gene-lists used for the analyses reported in Figures 1 , 3 , and 5 ; Tables 1 and 3 , 4 , 5 , 6 , 7 ; and Figures S1, S2, S3. (XLSX)  Click here for additional data file
Genes (661): ABCA1, ABCB1, ABCG1, ABHD13, ADAM28, ADNP2, AFF3, AFF4, AHNAK, AKAP8, AMFR, AMIGO3, ANKRD11, ANKRD42, ANKRD49, APLP2, APPL2, AREG, ARHGAP24, ARHGAP25, ARHGAP32, ARID4A, ARID4B, ARID5A, ARIH1, ARL4A, ARL8A, ARPP19, ARRDC2, ARRDC3, ASIC3, ATF7IP, ATG14, ATP2B1, B9D2, BACH1, BACH2, BAG3, BAIAP3, BAMBI, BANF1, BAZ2A, BCL2L11, BCL7B, BCLAF1, BEX2, BLTP3B, BNIP1, BNIP2, BOD1L1, BORCS5, BRAF, BRD1, BSDC1, BTBD9, BTG1, C12orf42, C5AR1, C9orf72, C9orf78, CALM1, CASP8, CASZ1, CCDC59, CCDC93, CCNK, CCNL1, CD14, CD37, CD55, CD69, CD83, CDC14A, CDC42, CDC42SE1, CDKN1A, CDKN1B, CDS2, CEMIP2, CENPC, CEP120, CEP95, CFAP45, CFL2, CHD1, CHD2, CHD6, CHIC2, CHMP1B, CHMP7, CHPT1, CHRNB4, CIB1, CIRBP, CLK1, CNIH2, CNOT6L, CNOT8, CNPPD1, COBLL1, CORO7, COX4I1, CPVL, CREBBP, CRIP1, CRY2, CSGALNACT1, CSGALNACT2, CSH1, CSNK1G3, CSRNP1, CST3, CTDSPL2, CTRL, CWC25, CXCL16, CXCL8, CXCR4, CXCR5, CYCS, CYLD, CYRIA, DAZAP2, DCLK2, DCP1A, DDX21, DDX24, DDX3X, DDX3Y, DDX5, DDX6, DEFB125, DENND3, DENND4A, DHX40, DKK3, DMWD, DNAJB1, DNAJB13, DNAJC27, DNMBP, DOP1B, DUSP1, DUSP10, DUSP6, DUSP8, DYNLT3, DYRK1A, EAPP, EBF1, EEF1A1, EFCAB12, EIF1, EIF1AD, EIF1AX, EIF1B, EIF2AK3, EIF4H, EIF5, ELF1, EML4, EMP3, ENSA, EP300, EPC1, EPC2, EPHA4, ETV3, EVI2B, EZR, FAM117B, FAM53B, FAM76B, FBRS, FBXO11, FBXO21, FBXO3, FBXO33, FCN1, FCRL1, FEM1B, FEM1C, FFAR1, FFAR2, FHIP2A, FMNL1, FNBP4, FOS, FOSB, FOSL2, FOXD4L3, FOXK2, FOXO1, FOXP1, FRS2, FTH1, GAB2, GABARAPL1, GABBR1, GABPB1, GALNT3, GARRE1, GCM1, GGA2, GGNBP2, GH1, GMEB2, GNA12, GNA13, GNB5, GNG2, GOLGA4, GPATCH3, GPR183, GPRASP1, GPRC5D, GTF2IRD2, GTF3C4, H1-10, H3-3B, HAUS3, HBB, HBP1, HEBP2, HECA, HERC1, HES1, HGSNAT, HHEX, HIF1A, HIP1R, HIPK1, HIVEP1, HNRNPA0, ICOSLG, IDS, IER2, IER5, IFNGR2, IFRD1, IFT57, IKZF5, IL1B, IL6, ILKAP, INO80D, IQCN, IQSEC1, IRAK2, IRF2BP2, IRF2BPL, IRS2, ISCA1, ISCU, IST1, ITGAM, ITPRIP, JAM3, JARID2, JMJD1C, JMY, JOSD1, JUN, JUNB, JUND, KANSL2, KAT6A, KAT6B, KAT7, KBTBD2, KCNH4, KCNH8, KDM2A, KDM2B, KDM6A, KDM6B, KHNYN, KLF10, KLF11, KLF12, KLF2, KLF3, KLF4, KLF6, KLF7, KLF9, KLHDC2, KLHL24, KMT2C, KMT2E, KRAS, KRR1, KRT16, KRTAP23-1, KRTAP5-2, LAPTM4A, LAPTM5, LARGE1, LCOR, LFNG, LHFPL7, LMBR1L, LPAR2, LPP, LRRC8A, LRRFIP1, LY6G5B, LYN, LYZ, MAFB, MAML3, MAP1LC3B, MAP3K2, MAPK8IP3, MARCHF6, MARCHF8, MBNL2, MCM9, MDM4, MED13L, MED26, MEF2D, MEX3C, MGAT5, MKNK2, MLF1, MMD, MOAP1, MOB3A, MORF4L1, MPP7, MRGPRD, MSL2, MTMR10, MTMR3, MTMR6, MTSS1, MYADM, MYLIP, MYO15B, NBPF11, NDRG1, NFKBIA, NFKBID, NFKBIE, NINJ1, NLGN3, NLRP1, NOP53, NR1D2, NR1H2, NR3C1, NR3C2, NR4A1, NR4A2, NR4A3, NRIP1, NUAK2, NXF1, OGFRL1, OR10A4, OR2T12, OR4N2, OR52N1, OR5AR1, OSBPL10, OSER1, OVGP1, PACS1, PAN3, PAQR3, PATL1, PCBP2, PCF11, PDE1B, PDE4D, PDZD8, PELI1, PELI2, PER1, PFDN5, PHF1, PHF20, PI4K2A, PIGA, PIGB, PIK3CA, PIK3IP1, PIKFYVE, PIP4P1, PITPNM2, PLEKHA1, PLEKHA3, PLK3, PMAIP1, PNPLA2, PNPLA8, PNRC1, PPBP, PPFIBP2, PPIL4, PPM1A, PPP1R15A, PPP1R15B, PPP4R1, PPP4R3A, PPTC7, PRDM2, PRDM4, PRDM8, PRKCE, PRNP, PRRC2C, PTBP2, PTMA, PTP4A1, PTS, PXDC1, PYGM, QRFP, R3HDM4, RAB11FIP1, RAB11FIP2, RAB18, RAB21, RAB30, RAB37, RALGAPA1, RANBP2, RAPGEF1, RARA, RASA3, RASGEF1B, RASGRP2, RB1CC1, RBBP6, RBM14, RBM3, RBM33, RBM38, RBM39, RBSN, RCAN3, RCN2, REL, RELB, REM2, RGCC, RGS1, RGS2, RHBDD2, RHOB, RHOXF2, RICTOR, RIPOR1, RIT1, RLF, RND2, RNF11, RNF125, RNF138, RNF139, RNF208, RNF38, RNMT, RORA, RPGR, RPL27A, RPL30, RPS15, RPS20, RPS6KB1, RSL24D1, RSRC2, RYK, S1PR1, SAMD8, SARAF, SBDS, SCAF8, SDE2, SDK2, SEC24B, SEC61A2, SECISBP2, SECISBP2L, SELENOK, SERINC1, SERTAD2, SESN3, SESTD1, SF1, SFPQ, SH2B3, SIGLEC10, SIK1, SIN3A, SIPA1L1, SIRT1, SKI, SKIL, SKP1, SLC25A26, SLC25A28, SLC25A36, SLC2A1, SLC2A3, SLC38A11, SLC49A4, SLC9A8, SMAD3, SMAD7, SMAGP, SMAP2, SMCHD1, SMURF1, SNN, SNRK, SNRPA1, SNX9, SOS2, SOX5, SP4, SPAG4, SPINT2, SPOCK2, SPOPL, SPRY1, SRSF5, SRSF6, SRSF7, ST14, ST6GALNAC6, STIM2, STK17A, STMN2, STX5, SUCO, SUMO2, SUSD6, SYF2, SYS1, TAF7, TAGAP, TAGLN, TAMALIN, TAPT1, TCF7, TCP11L2, TET3, TEX14, TGFB1, TGFBI, THBS1, TLE1, TLE4, TLE5, TLK2, TLR2, TMEM183A, TMEM62, TMF1, TMX4, TNFAIP3, TNFRSF13C, TNKS2, TNRC6B, TOB1, TOM1, TP53BP2, TP53INP2, TPST1, TRA2A, TRA2B, TRAF4, TRAF6, TRAPPC10, TREM1, TRIM62, TRIO, TRMO, TSC22D2, TSC22D3, TSPAN33, TSPYL1, TSPYL2, TSPYL4, TTC3, TTLL13, TTN, TUBA1A, TUT4, TXNIP, U2AF1, UBALD2, UBL3, UBXN7, USP16, USP24, USP3, USP30, USP36, USP7, USP8, USPL1, VAMP2, VAV3, VCAN, VCPKMT, VDAC2, VEZF1, VN1R2, VSIG1, VSIR, WAC, WBP11, WDR26, XYLT1, YBX3, YPEL3, YPEL5, YTHDC1, YTHDF3, ZBTB1, ZBTB10, ZBTB12, ZBTB16, ZBTB18, ZBTB20, ZBTB21, ZBTB43, ZC3H12A, ZDHHC23, ZEB1, ZEB2, ZFAND2A, ZFAND5, ZFP36, ZFP36L2, ZFP91, ZNF10, ZNF134, ZNF136, ZNF256, ZNF317, ZNF329, ZNF394, ZNF395, ZNF483, ZNF487, ZNF540, ZNF571, ZNF639, ZNF644, ZNF687, ZNF711, ZNF821, ZNF844, ZRANB1, ZXDB, ZXDC

Column: pone.0064868.s002.xlsx-Fig1-Table1-Genes_altered_by_CD40L_IL4_d7_v_resting_B_cells_p_0_01_FC_1_5_n_1666
Genes (1639): A2M, AAAS, AACS, AAMP, AARS1, AARSD1, ABCA1, ABCB1, ABCC5, ABCF2, ABCG1, ABHD4, ABHD6, ABI3, ACAA2, ACAD10, ACAD8, ACAD9, ACADVL, ACAP1, ACAT2, ACBD4, ACIN1, ACLY, ACO1, ACO2, ACOT13, ACP2, ACP5, ACP6, ACSL5, ACSM3, ACSS2, ACTA2, ACTG1, ACTL6A, ACTL7A, ACTN1, ACTN4, ACTR1A, ACVR1, ADA, ADAP2, ADARB1, ADCK1, ADCY7, ADGRG5, ADIPOR2, ADNP2, ADSL, AGAP2, AGFG2, AGMAT, AGPAT3, AHRR, AHSA1, AICDA, AIFM1, AIG1, AIMP2, AK2, AKAP1, AKAP8, AKIP1, ALAD, ALAS1, ALDH18A1, ALDH1B1, ALDH6A1, ALDOA, ALDOC, ALG1, ALG3, ALKBH2, ALKBH3, ALKBH6, ALOX5AP, AMIGO3, AMOT, ANAPC5, ANGEL1, ANKRD16, ANKRD49, ANKZF1, ANXA5, ANXA6, AP1B1, AP1G2, AP1M1, AP1S1, AP2A2, AP2M1, AP3D1, APEH, APEX1, APEX2, APIP, APMAP, APOBEC3C, APOBEC3D, APOBEC3F, APOBEC3G, APOBEC3H, APOL1, APOL2, APOL6, AQP9, ARAP1, AREG, ARF3, ARHGAP22, ARHGAP30, ARHGAP9, ARHGEF2, ARID5A, ARL4A, ARMC6, ARPC1B, ARPC5, ARRDC1, ARRDC2, ARV1, ASF1B, ATF1, ATF3, ATF7, ATIC, ATOX1, ATP13A1, ATP5MK, ATP6AP1, ATP6V0E1, ATPSCKMT, ATXN1, AUH, AURKA, AURKB, B3GNT5, B4GALT3, B9D2, BABAM1, BABAM2, BACH1, BANF1, BATF, BAZ2A, BCAP31, BCAR3, BCAT2, BCKDHB, BCKDK, BCL2L1, BCL2L13, BCL7B, BCORL1, BCS1L, BDH1, BIRC5, BLMH, BLNK, BMF, BNIP3, BORCS5, BPHL, BPNT1, BRD1, BRI3BP, BRK1, BSG, BST2, BTBD6, BTBD9, BTG2, BTN2A2, BTN3A2, BTN3A3, C11orf24, C12orf75, C2orf42, C5AR1, C9orf85, CA2, CABIN1, CACNB1, CAD, CALM3, CAMK1, CAMKK2, CAP1, CAPG, CAPN1, CAPZB, CARS1, CASP2, CASZ1, CAT, CBR1, CCDC126, CCDC127, CCDC142, CCDC69, CCDC93, CCDC97, CCL13, CCL22, CCM2, CCNA2, CCNB1, CCNB2, CCNE1, CCNF, CCR1, CCR2, CCR4, CCT3, CCT6A, CCT7, CD151, CD19, CD1E, CD2, CD22, CD226, CD24, CD27, CD3D, CD3E, CD3G, CD4, CD40, CD40LG, CD5, CD53, CD55, CD59, CD63, CD69, CD72, CD79B, CD84, CD8A, CDC20, CDC25A, CDC42, CDC45, CDCA3, CDCA5, CDCA8, CDIN1, CDIPT, CDK10, CDK2, CDK4, CDK5, CDKN1A, CDKN3, CDPF1, CEMIP2, CENPI, CENPO, CEP68, CEP85, CERS2, CETN3, CFAP298, CFAP45, CFL1, CFL2, CHAF1B, CHCHD1, CHDH, CHI3L1, CHI3L2, CHMP1B, CHMP5, CHPT1, CHRNA6, CHTF8, CIITA, CINP, CISH, CKAP4, CKLF, CLCN4, CLCN5, CLCN6, CLEC17A, CLIC1, CLIP2, CLK2, CLN6, CLNK, CLPP, CLSTN1, CLTA, CMTR1, CNDP2, CNOT3, CNR2, CNTROB, COA3, COASY, COG4, COG7, COG8, COMMD3, COMT, COPG1, COPS6, COPS7A, COPS7B, COPZ1, COQ9, CORO1A, COX15, COX4I1, COX7A2L, COX8A, COXFA4, CPNE1, CPOX, CPSF4, CPT1A, CPT2, CR1, CREBBP, CRIP1, CRTAP, CRY2, CSF1, CSGALNACT1, CSH1, CSK, CSNK1G1, CSNK2B, CSRNP1, CSRP1, CST7, CSTB, CSTF2, CSTPP1, CTNNA1, CTNNBL1, CTNS, CTSA, CTSB, CTSC, CTSH, CTSZ, CWC25, CXCL16, CXCL8, CXCR4, CXXC1, CYB561A3, CYB5A, CYB5B, CYB5D2, CYB5R1, CYBC1, CYC1, CYCS, CYFIP1, CYFIP2, CYRIA, DAD1, DAGLB, DAPK1, DARS2, DAXX, DBF4, DBI, DCAF11, DCAF12, DCAF7, DCAKD, DCLRE1B, DCP1B, DCPS, DCSTAMP, DCTN1, DCTN2, DCTN3, DCTPP1, DCXR, DDB1, DDB2, DDX23, DDX24, DDX56, DECR1, DENND2D, DEPDC1B, DFFA, DGCR8, DGLUCY, DGUOK, DHCR24, DHCR7, DHDDS, DHPS, DHRS1, DHTKD1, DHX16, DHX58, DMAC1, DNAJA3, DNAJB1, DNAJB13, DNAJB6, DNAJC11, DNAJC9, DNASE1, DNMBP, DNMT1, DNMT3A, DNTTIP1, DOK1, DOK3, DONSON, DPAGT1, DPF2, DPH3, DPP3, DPY30, DPYSL2, DRC4, DSCC1, DTD2, DTL, DUS2, DUSP1, DUSP10, DUSP2, DUSP5, DUSP6, DUSP7, DYNLRB1, E2F7, EAF2, EBF1, EBNA1BP2, EBP, ECH1, ECHS1, EDC3, EEF1A1, EEF1AKMT1, EGR2, EGR3, EHD3, EHD4, EIF1, EIF1AD, EIF1B, EIF2B2, EIF2D, EIF3I, EIF4H, EIF6, EIPR1, ELAC2, ELAVL1, ELF4, ELL3, ELOVL1, ELP6, EMC1, EMP3, ENC1, ENO1, ENO2, EPHB1, EPS15L1, ERAL1, ERCC2, ERG28, ERI3, ERLIN1, ESPL1, ESYT1, ETFA, ETHE1, EVI2A, EVL, EXOC3, EXOC7, EXOSC1, EXOSC5, EXTL3, EZR, FADS1, FADS2, FAM216A, FAM219B, FAM50A, FAM50B, FAM78A, FANCA, FANCC, FARS2, FARSA, FASN, FBXO10, FBXO33, FBXO6, FCER2, FCGR2A, FCMR, FCN1, FCRL3, FCRL5, FCRLA, FDFT1, FDPS, FEN1, FERMT3, FFAR1, FGD2, FGFBP2, FGL2, FH, FHIT, FICD, FKBP1A, FKBP4, FLII, FLOT1, FLT1, FMNL3, FN3KRP, FNTB, FOS, FOSB, FOXD4L3, FOXM1, FPR3, FSCN1, FTH1, FTSJ1, FTSJ3, FUNDC2, FUT7, FXR2, G6PD, GAB2, GABARAPL1, GABPB1, GADD45B, GALM, GALNT2, GALT, GANAB, GART, GATB, GATD3, GBA1, GBA2, GBF1, GBGT1, GCM1, GCNT1, GCSAM, GDI1, GEMIN6, GEMIN7, GET3, GFOD2, GFUS, GHDC, GIMAP2, GINS1, GINS2, GINS3, GLB1, GLE1, GLIPR2, GLMP, GLT8D1, GM2A, GMDS, GMPPA, GMPR2, GNAI2, GNG8, GNL3L, GNS, GORASP1, GOT1, GOT2, GPI, GPNMB, GPR151, GPR55, GPX4, GRAMD1B, GRAMD4, GRAP2, GRHPR, GRINA, GRN, GSS, GSTM4, GSTO1, GSTP1, GSTT4, GTF2H5, GTPBP2, GTSE1, GTSF1, GYPE, GYS1, GZMB, H1-1, H1-5, H2AC16, H2AC21, H2AC4, H2BC12, H2BC14, H3-3B, H3C11, H3C12, H3C2, H3C3, H3C6, H3C7, H3C8, H4C13, H4C8, H4C9, HADH, HAPLN3, HAUS4, HAVCR2, HAX1, HBB, HCLS1, HCST, HDAC1, HDAC3, HDAC8, HDDC2, HDDC3, HDHD2, HDHD5, HDLBP, HEATR5A, HECA, HECTD3, HEMK1, HES1, HEXA, HIF1AN, HILPDA, HINFP, HINT2, HIVEP3, HJURP, HK1, HLA-DMA, HLA-DMB, HLA-DOA, HLA-DOB, HLA-DPA1, HM13, HMBS, HMGCL, HMOX2, HNRNPAB, HOMER2, HPF1, HS3ST1, HSD17B10, HSPA8, HTATIP2, HTT, HVCN1, HYOU1, ICOSLG, ID1, IDH1, IDH2, IDH3G, IDS, IER2, IER3IP1, IFI30, IFI35, IFNGR2, IFT25, IFT46, IGF2R, IGFLR1, IGSF6, IKBKB, IKBKE, IKZF1, IL10RB, IL12A, IL12RB1, IL17RB, IL18BP, IL1B, IL1RN, IL21R, IL27RA, IL2RB, IL2RG, IL32, IL4R, IL6, ILK, ILKAP, IMPDH2, INCENP, ING4, INPP1, INPP5B, INTS3, INTS9, IPO13, IQCN, IQSEC1, IRAK3, IRF2, IRF2BP2, IRF2BPL, IRF3, IRF5, IRF9, IRS2, ITFG1, ITGAL, ITPA, ITPRIP, IVD, JAK3, JAML, JMY, JOSD1, JPT1, JUN, JUNB, JUND, KAT7, KCNAB2, KCNH8, KDELR1, KDELR2, KDM6B, KEAP1, KIAA0319L, KIAA0930, KIF20A, KIF2C, KIF4A, KLF10, KLF11, KLF2, KLF4, KLF6, KLF9, KLHDC3, KRI1, KXD1, L3HYPDH, L3MBTL2, LAMP3, LASP1, LAT, LAT2, LBH, LBP, LCE1E, LCK, LCP2, LDLR, LETMD1, LGALS3BP, LIF, LILRB1, LIMD1, LIN37, LIPA, LIX1L, LMAN2, LMAN2L, LPCAT3, LPIN1, LPXN, LRP8, LRRC41, LRRK1, LSM10, LSM4, LSS, LTA, LY96, LYN, LZTR1, M6PR, MAD2L1, MAEA, MAL, MAOA, MAP2K1, MAP2K5, MAP4K1, MAPKAPK2, MAPKAPK3, MAT2A, MAVS, MBOAT1, MBOAT7, MCM10, MCM2, MCM3, MCM4, MCM5, MCM7, MDH2, MEA1, MECR, MED11, MED20, MED24, MED8, MEF2D, MELTF, METTL13, METTL17, METTL2A, METTL3, METTL6, METTL8, MFHAS1, MFNG, MFSD1, MGAT1, MGLL, MGST3, MICAL2, MID1IP1, MIF4GD, MINDY1, MINPP1, MKNK2, MKS1, MLEC, MLX, MMAB, MMACHC, MMP12, MMS19, MOAP1, MORF4L1, MOSMO, MOV10, MPDU1, MPI, MPP1, MPP7, MPV17, MPZL1, MR1, MREG, MRM1, MRM2, MRPL16, MRPL18, MRPL2, MRPL24, MRPL28, MRPL35, MRPL37, MRPL41, MRPL46, MRPL51, MRPL57, MRPL58, MRPS16, MRPS18B, MRPS23, MRPS27, MRPS34, MRPS6, MRTO4, MSH5, MSRB1, MTCH2, MTFMT, MTFR1L, MTG2, MTHFD1, MTHFD2, MTHFR, MTHFS, MTHFSD, MTX2, MUS81, MVK, MVP, MX1, MXI1, MYADM, MYB, MYBL2, MYL12A, MYL6, MYLIP, MYO18A, MYOF, MZB1, NAA10, NAA40, NABP2, NADSYN1, NAGA, NAGK, NAPA, NAT10, NAT9, NAXE, NCAPD2, NCAPD3, NCAPH, NCDN, NCEH1, NCF2, NCF4, NDRG1, NDRG3, NDUFA2, NDUFA8, NDUFAB1, NDUFAF1, NDUFB10, NDUFB5, NDUFC2, NDUFS2, NDUFV1, NECAP2, NEDD8, NEDD9, NEK2, NEK6, NEK8, NEK9, NELFCD, NETO1, NFATC2IP, NFKBIA, NFKBIB, NFS1, NFYB, NFYC, NHERF1, NIF3L1, NINJ1, NIPAL3, NIPSNAP1, NIT1, NLRP1, NME1, NMT1, NOC2L, NOCT, NOD1, NOP10, NPC2, NQO2, NR4A1, NR4A2, NREP, NSDHL, NSMCE1, NSUN4, NSUN5, NT5DC2, NTAQ1, NTPCR, NUAK2, NUBP1, NUDT12, NUDT2, NUP210, NUP62, NUP93, NXF1, OAS1, OAS2, OAZ1, ODF2, OGDH, OGG1, ORC6, ORMDL2, ORMDL3, OS9, OSGEP, OVGP1, P2RX5, P3H1, P4HA2, PA2G4, PAAF1, PAFAH2, PAGR1, PAK1, PALLD, PAQR3, PARP1, PBX3, PCBP1, PCCB, PCED1B, PCK2, PCLAF, PCYOX1L, PDCD11, PDCD1LG2, PDE1B, PDE4D, PDE6D, PDIA4, PDK2, PDP2, PEG10, PELI1, PELI2, PEPD, PER1, PEX11B, PEX19, PFAS, PFDN6, PFKFB4, PFKM, PFKP, PFN1, PGAP2, PGD, PGK1, PGM1, PGPEP1, PGS1, PHAF1, PHB1, PHF1, PHF19, PHF23, PHGDH, PHYKPL, PIGA, PIGM, PIGU, PIK3C2B, PIK3IP1, PIM2, PIP4K2B, PIP4K2C, PKM, PLCG1, PLK1, PLOD1, PMAIP1, PML, PNP, PNPO, PNRC1, POC1A, POFUT1, POLA2, POLDIP2, POLE, POLE2, POLH, POLL, POLR2E, POLR2G, POLR2H, POLR3A, POLR3GL, POLR3H, POLR3K, POP1, POP7, POU2AF1, PPARG, PPBP, PPFIBP2, PPIL1, PPIL2, PPM1G, PPME1, PPP1CA, PPP1R10, PPP1R15A, PPP1R15B, PPP1R3E, PPP1R7, PPP2CB, PPP2R5D, PPP5C, PPP6R1, PPT1, PRCP, PRDM2, PRDM4, PRDX1, PRDX3, PREB, PREP, PRIM1, PRKAG1, PRKCA, PRKCE, PRMT1, PRMT2, PRMT5, PRMT7, PRNP, PRPF19, PRPSAP1, PRR13, PRR5L, PRXL2A, PSAT1, PSD4, PSEN2, PSMB3, PSMB4, PSMB5, PSMB8, PSMB9, PSMC5, PSMD2, PSMD8, PSME1, PSMG1, PTBP1, PTGER2, PTGIR, PTMA, PTPA, PTPN6, PTPN9, PTRH2, PTS, PTTG1, PTTG1IP, PUDP, PVRIG, PXDC1, PXMP2, PYCR2, PYGB, PYGM, PYGO2, QNG1, QSOX1, R3HDM4, RAB11FIP1, RAB1B, RAB29, RAB35, RAB39B, RAB4B, RAB5B, RABL2B, RAC2, RACGAP1, RAD51, RAD54L, RAPGEF1, RARA, RASA3, RASAL3, RASGEF1B, RASGRP2, RBM3, RBM38, RBM47, RBSN, RCC1, RCC2, RDH11, REEP4, REEP5, RELB, REM2, RENBP, RER1, RETSAT, RFC2, RFC5, RFT1, RFTN1, RFX5, RGCC, RGS2, RGS9, RHOB, RHOBTB2, RHOH, RIC8A, RIPK3, RITA1, RMI1, RMI2, RMND5B, RNASEH2A, RNF121, RNF139, RNF144A, RNF167, RNF185, RNF31, RNPEP, RPA2, RPGR, RPL30, RPN1, RPS15, RPS6KA1, RPS6KA2, RPUSD3, RRAGD, RRBP1, RRM2, RRP36, RTL8C, RTP4, RUVBL1, RUVBL2, RWDD2B, S1PR1, SAE1, SAMD8, SAMM50, SCAMP3, SCARB1, SCD, SCIMP, SCLY, SCPEP1, SDF2, SDHAF2, SDHAF3, SDHC, SDR42E1, SEC23B, SEC24C, SEC61A1, SELENOK, SELPLG, SEMA4A, SEPHS2, SEPTIN1, SERINC3, SERPINB6, SERPINI1, SERTAD1, SF1, SFXN2, SFXN3, SGK1, SH2B3, SH2D3C, SH3BGRL3, SHKBP1, SHMT1, SHMT2, SHPK, SIGLEC10, SIGLEC6, SIGMAR1, SIK1, SIL1, SIRAL1, SIRPA, SIRPG, SIT1, SKA1, SKA3, SLA, SLAMF1, SLAMF6, SLC12A4, SLC15A3, SLC16A13, SLC1A4, SLC1A5, SLC25A1, SLC25A11, SLC25A17, SLC25A19, SLC25A20, SLC25A26, SLC25A28, SLC25A44, SLC25A45, SLC26A6, SLC27A4, SLC29A1, SLC29A2, SLC2A12, SLC31A1, SLC35A4, SLC35B4, SLC35C1, SLC35D4, SLC35E2B, SLC36A1, SLC37A3, SLC37A4, SLC38A5, SLC39A1, SLC39A11, SLC39A14, SLC39A7, SLC39A8, SLC41A1, SLC43A3, SLC47A1, SLC49A4, SLC4A8, SLC50A1, SLC5A6, SLC7A6, SLC7A8, SLIRP, SMAD3, SMAD7, SMAP2, SMARCA4, SMARCAL1, SMG9, SMIM7, SMURF1, SMYD4, SNAP91, SNAPIN, SND1, SNRNP25, SNRPD3, SNUPN, SNX1, SNX20, SNX29, SNX8, SNX9, SOCS1, SOCS3, SOX5, SPCS1, SPG21, SPINT2, SPN, SPOCK2, SPP1, SPRED1, SPRY1, SPRYD3, SQOR, SREBF2, SRI, SRM, SSBP2, SSRP1, ST3GAL1, STAT2, STAT5A, STAT5B, STAT6, STIP1, STMN1, STOML2, STRADA, STRAP, STT3A, STX5, STXBP2, STYXL1, SUCLG1, SUCNR1, SUMF2, SUOX, SUPT4H1, SYNE3, SYNJ2, SYPL1, SYT11, SYT17, TACC3, TADA2A, TADA3, TAF6L, TAGAP, TAGLN, TALDO1, TAMALIN, TANGO2, TAP1, TAP2, TAPBPL, TARS2, TAS2R19, TBC1D10A, TBC1D13, TBC1D2B, TBCB, TBCD, TBCE, TBX19, TCEANC2, TCF19, TCHP, TCL1A, TCP11L2, TCTA, TCTN3, TECR, TEP1, TERF2, TESPA1, TEX14, TEX261, TFDP1, TFPI2, TGFB1, THBS1, THEMIS2, THOC5, THOC6, THTPA, TIAM1, TIMELESS, TIMM13, TIMM50, TIMMDC1, TIPE2, TKT, TLN1, TLR2, TM7SF3, TMED6, TMEM102, TMEM106C, TMEM109, TMEM138, TMEM140, TMEM14A, TMEM14B, TMEM14C, TMEM165, TMEM183A, TMEM185A, TMEM186, TMEM216, TMEM254, TMEM258, TMEM268, TMEM39B, TMEM43, TMEM69, TMEM71, TMEM97, TNFAIP1, TNFRSF13C, TNFRSF14, TNFRSF17, TNFRSF1B, TNFRSF9, TNFSF10, TNFSF4, TNFSF9, TNPO2, TOLLIP, TOP3A, TOR1A, TOR1B, TP53, TP53INP2, TP53RK, TPCN1, TPGS2, TPP1, TPX2, TRA2A, TRADD, TRAF1, TRAF3IP3, TRAF4, TRAFD1, TRAP1, TRAPPC1, TRAPPC12, TRAPPC2, TRAPPC3, TREML2, TRIM21, TRIM25, TRIM27, TRIM32, TRIM68, TRIP10, TRIP13, TRIT1, TRPV2, TRUB1, TRUB2, TSC22D2, TSC22D3, TSEN15, TSPAN31, TSPAN33, TSPYL1, TSPYL2, TTC31, TTC39C, TTC9C, TTI2, TTLL12, TTLL13, TTLL4, TTPAL, TUBA1A, TUBA1C, TUBA3C, TUBA4A, TUBB, TUBG1, TUBG2, TWF2, TXLNA, TYMS, U2AF1, UBA1, UBA7, UBALD2, UBC, UBE2L6, UBE2T, UBE2Z, UBE3B, UBL7, UCK2, UHRF1, UNC45A, UNG, UQCC1, UQCC2, UQCR10, UQCR11, UQCRC1, UROD, UROS, USE1, USP15, USP21, USP3, USP30, USP36, USP5, VAMP8, VAV1, VCAN, VCL, VDR, VIPAS39, VKORC1L1, VMP1, VPS35L, VPS37B, VPS52, VPS72, VRK3, WAS, WBP1L, WDFY4, WDR1, WDR45B, WDR46, WDR54, WDR6, WDR77, WDR91, WSB2, WWC3, XBP1, XPO6, YARS1, YBX3, YIF1A, YIF1B, YPEL5, ZBED2, ZBED8L, ZBTB10, ZBTB16, ZBTB21, ZBTB43, ZBTB8A, ZC3H12A, ZC3HAV1L, ZCCHC17, ZDHHC16, ZDHHC23, ZFAND2A, ZFP36, ZFP36L2, ZFP64, ZFYVE21, ZFYVE26, ZMAT3, ZMYM3, ZNF165, ZNF17, ZNF174, ZNF2, ZNF232, ZNF317, ZNF329, ZNF394, ZNF395, ZNF487, ZNF613, ZNF691, ZNF692, ZNF711, ZNF786, ZNF79, ZNF792, ZNF821, ZSCAN30, ZWINT, ZXDA
